Source: Rummagene, which extracts columns of genes from supplementary tables. Genes are given as human symbols even where the study used another organism, and not in the table's order.

Genes (5): BAG6, C6orf47, CLIC1, GPANK1, PRB3
Column: biomedicines-13-01738.nxml-Table_2-Experimental_Groups

Paper: PMC12292542
